Paper: PMC8807720
Gene lists read by software from the paper's tables and supplementary files (Rummagene). Names were converted to human gene symbols, whatever the organism studied; row order is not kept.

Column: 41398_2022_1806_MOESM1_ESM.docx-0-Potential_targets
Caption: Upon examination of correlations among these six miRNAs, we found moderate positive correlations among miR-**1**  Supplementary methods and figures
Genes (11): ANKRD29, DKK3, DPYSL3, EIF4A2, GMPR, MAPK1, MAPK3, MAPT, MECP2, PEA15, RDX

Column: 41398_2022_1806_MOESM1_ESM.docx-1-Potential_targets
Caption: Upon examination of correlations among these six miRNAs, we found moderate positive correlations among miR-**1**  Supplementary methods and figures
Genes (10): AKAP5, GSK3B, HOMER1, PALM, PDHX, PURA, SH3GLB2, SLC25A22, SYT7, TMEM65

Column: 41398_2022_1806_MOESM2_ESM.xlsx-TableS8-Supplementary_Table_8_Transcriptome-wide_association_study_of_cognitive_trajectory_in_ROS_MAP_cohort
Caption: results for the discovery (Fig. 2A) and replication cohorts are provided in Supplementary Tables **1**  Supplementary tables
Genes (1733): A2ML1, ABCA6, ABCA7, ABCB8, ABHD6, ABL2, ABLIM2, ABTB2, ACAD9, ACER3, ACIN1, ACO1, ACOX1, ACTG1, ACTL6B, ACTMAP, ACTN1, ACTR10, ADAM15, ADAM33, ADAMTS2, ADAMTS4, ADAMTSL3, ADCY4, ADCY5, ADCY9, ADCYAP1, ADCYAP1R1, ADGRE5, ADGRF5, ADIPOR2, ADORA1, ADRA1D, ADRA2A, ADTRP, AFF2, AGAP1, AGAP3, AGBL4, AGFG2, AGPAT1, AHCYL1, AHDC1, AHRR, AIFM3, AIG1, AJAP1, AK4, AKAP19, AKR1B1, ALDH1A1, ALDH5A1, ALG13, ALMS1, ALOX12B, ALOX15B, ALPK3, ALPL, ALS2CL, AMD1, AMER3, AMMECR1L, AMOT, AMPD2, AMPD3, AMT, AMZ2, ANGPT2, ANGPTL2, ANKRD30B, ANKRD40, ANLN, ANP32E, ANXA1, ANXA2, ANXA9, AP4B1, AP4E1, APBA1, APBB3, APLN, APRT, APTX, AQP6, ARAP1, ARAP3, ARG2, ARHGAP11A, ARHGAP17, ARHGAP21, ARHGAP31, ARHGAP35, ARHGAP45, ARHGEF10L, ARHGEF15, ARHGEF17, ARHGEF40, ARHGEF6, ARL4D, ARL6IP6, ARMC10, ARMCX5, ARMH3, ARMH4, ARRDC2, ARRDC3, ARRDC4, ARSG, ARSK, ASCL1, ASPHD2, ASS1, ATF1, ATF7IP2, ATG4B, ATG4D, ATN1, ATP1B3, ATP5MC2, ATP5PB, ATP8B2, ATPAF1, ATR, ATXN7L1, ATXN7L3, AVEN, AXIN1, AZIN2, B3GALT1, B3GALT5, B3GAT2, B3GLCT, B9D1, BAALC, BAIAP2L2, BBS4, BCKDHB, BCKDK, BCL2, BCL2L1, BCL7A, BCL7B, BMAL1, BMI1, BMP7, BMPR1A, BOLA3, BPGM, BRCA1, BRCC3, BRD9, BRK1, BRPF3, BRSK1, BRWD1, BSDC1, BTBD6, C11orf68, C11orf87, C15orf62, C17orf114, C17orf58, C17orf75, C19orf12, C1S, C1orf159, C1orf21, C1orf216, C1orf54, C20orf203, C2orf72, C2orf76, C3AR1, C3orf80, C4orf50, C5orf63, C6orf62, CAB39L, CACNA2D2, CACNB3, CACNG7, CADM3, CAMK2B, CAMK2G, CAMK4, CAMKK2, CAMSAP3, CAPN15, CAPN2, CAPZB, CARD11, CARD6, CARHSP1, CARMIL1, CARNS1, CASC3, CASKIN1, CASP10, CASP9, CASZ1, CBFA2T3, CBR1, CBX5, CC2D1B, CCDC102A, CCDC120, CCDC138, CCDC14, CCDC149, CCDC191, CCDC3, CCDC40, CCDC6, CCDC69, CCDC74A, CCDC80, CCDC85C, CCDC97, CCKBR, CCL2, CCNF, CCP110, CCS, CD101, CD38, CD81, CD82, CDC16, CDC25B, CDC42EP3, CDCA8, CDH7, CDHR5, CDK18, CDK2AP1, CDK5, CDK8, CDKN2C, CDR2L, CDS2, CDYL2, CEBPZOS, CELSR2, CELSR3, CEMIP2, CENPE, CENPO, CEP19, CEP250, CEP290, CEP68, CEP83, CES2, CES4A, CETN3, CFAP221, CFAP263, CFAP52, CFAP69, CHCHD2, CHCHD4, CHCHD5, CHCHD7, CHD3, CHD9, CHGA, CHIC2, CHID1, CHLSN, CHML, CHP1, CHPF2, CHRAC1, CHST1, CHST11, CHST6, CIC, CINP, CIP2A, CIPC, CISD1, CIZ1, CKAP2, CLASP1, CLASRP, CLCN6, CLCN7, CLIP1, CLIP2, CLMN, CLSTN2, CLTB, CMTM3, CMTM4, CMTM5, CNKSR3, CNNM1, CNNM2, CNST, COA3, COA4, COBL, COL11A1, COL18A1, COL21A1, COL27A1, COL4A1, COL4A3, COL4A4, COL5A3, COL6A1, COL7A1, COL9A3, COLGALT1, COPZ1, CORO1C, COX15, COX18, CP, CPEB3, CPM, CPQ, CPSF3, CPT2, CRB2, CREB3L1, CREBBP, CREBL2, CRELD2, CROCC, CROT, CRTAP, CRY2, CRYBG3, CSAD, CSF1, CSK, CSKMT, CSRNP1, CSRP1, CTCF, CTF1, CTIF, CTPS2, CUL7, CXCL12, CXCR4, CXXC1, CYB5R1, CYB5R4, CYBC1, CYLD, CYP11A1, CYP27A1, DAB2IP, DAXX, DBI, DBN1, DBNDD2, DCAF1, DCAF16, DDB1, DDIT4, DDIT4L, DDOST, DDX20, DDX23, DDX39A, DDX60, DECR1, DEGS2, DEK, DENND11, DENND4B, DENND5B, DGKG, DHDDS, DHRS7B, DHX57, DHX58, DIAPH1, DIP2A, DIRAS1, DLC1, DLG2, DMAC1, DMGDH, DMKN, DNAAF11, DNAAF5, DNAH5, DNAH7, DNAJB11, DNAJC10, DNAJC12, DNAJC18, DNAJC19, DNAJC5G, DNMT1, DOCK1, DOCK5, DOK3, DOK4, DPH2, DPH6, DRC3, DRD1, DTX1, DTX3, DUS2, DUSP1, DUSP16, DUSP19, DVL2, DYNC1LI2, DYNC2LI1, E2F4, EBF4, ECI2, EEF1A1, EEF1B2, EEF2K, EFR3B, EGFR, EGLN1, EHHADH, EHMT1, EID2B, EIF3F, EIF3M, EIF4E1B, ELK1, ELP2, EMC3, EMCN, EMD, EML6, EMP3, EMX1, EMX2, ENO3, ENOSF1, ENTREP2, ENTREP3, EP300, EPAS1, EPB41L1, EPC2, EPHA4, EPHA7, EPHX2, EPN1, ERBIN, ERFE, ERMARD, ETFDH, ETV4, EXD2, EXOC3L1, EXOSC1, EYA2, EZR, F10, F3, FABP5, FADS1, FADS2, FADS3, FAH, FAM107A, FAM107B, FAM117B, FAM131B, FAM13B, FAM171A1, FAM171A2, FAM181B, FAM193A, FAM241A, FAM3A, FAM53C, FANCC, FANCE, FANK1, FAXDC2, FBL, FBLN2, FBN3, FBRSL1, FBXL18, FBXO2, FBXO31, FBXO32, FBXO41, FBXO42, FCHO1, FCHSD2, FFAR4, FGD1, FHAD1, FHIP1B, FIZ1, FKBP5, FKBPL, FKTN, FLAD1, FLII, FLNA, FMNL2, FNDC4, FNDC5, FNIP2, FOLH1, FOXJ1, FOXN3, FOXO4, FRAT1, FRAT2, FREM3, FRMPD2, FSD1L, FTL, FURIN, FUT9, FXYD1, FZD7, FZD8, FZD9, G0S2, G3BP1, GAB1, GABRB3, GADD45A, GALNT11, GALNT6, GALNTL6, GALR1, GAREM2, GARIN5A, GAS1, GAS2L1, GATAD1, GBP2, GCA, GCDH, GCKR, GCNT4, GDF11, GEM, GEMIN8, GFOD1, GFOD2, GGA2, GIGYF2, GINS2, GIPR, GIT1, GJA1, GJC1, GLB1L, GLB1L3, GLI1, GLI2, GLIPR2, GLOD4, GLUL, GNE, GNG11, GNG4, GOLM1, GOLM2, GOLPH3, GPALPP1, GPAT4, GPC4, GPCPD1, GPER1, GPHN, GPR108, GPR137B, GPR143, GPRASP1, GPSM1, GPX3, GRAMD1B, GRAMD1C, GRHL1, GRIP1, GRIPAP1, GRK6, GRM1, GRM4, GSAP, GSPT1, GSS, GSTA4, GSTK1, GTF2H3, H1-0, H2AZ2, H3-3B, HADHA, HARS2, HBA2, HBP1, HCFC1, HCN2, HDAC11, HDAC4, HDAC9, HDGF, HEBP2, HECA, HEMK1, HES4, HEXD, HEXIM1, HFE, HIF3A, HIGD1B, HIPK1, HIPK2, HIVEP3, HLA-B, HLF, HMBOX1, HMCN2, HMG20B, HMGB2, HMGB3, HMGCL, HMGN1, HMGN2, HNRNPA1, HNRNPAB, HOMER3, HOOK2, HOPX, HP1BP3, HR, HRC, HS3ST1, HS6ST1, HSD11B2, HSD17B12, HSD17B8, HSDL2, HSP90B1, HSPA2, HSPB3, HSPG2, HTR1E, HYI, IAH1, IDH2, IFFO2, IFI44, IFT140, IFT27, IFT52, IGFBP7, IGIP, IGSF3, IKBIP, IL17RB, IL17RD, IL1R1, IL33, IL36R, IMMP2L, IMPDH1, INF2, ING1, ING5, INKA2, INO80E, INPP4B, INPP5E, INPP5J, INPPL1, INSYN2A, INTS13, INTS7, IP6K1, IP6K2, IP6K3, IQCC, IQGAP3, IQSEC2, IRAK1, IRAK2, IRF2BP1, IRS1, IRS2, ISLR, ISLR2, ISYNA1, ITGA1, ITGA10, ITGA11, ITGA8, ITGB5, ITGB8, ITPK1, ITPKA, ITPKB, ITPRID2, ITPRIP, IVD, IVNS1ABP, IZUMO4, JADE2, JADE3, JAG1, JAKMIP2, JPH3, JUND, KANK2, KANSL1, KAT6B, KAT8, KBTBD3, KCNC1, KCNC4, KCND3, KCNF1, KCNH2, KCNH5, KCNJ10, KCNJ16, KCNJ3, KCNJ6, KCNJ9, KCNK12, KCNK9, KCNN1, KCNN3, KCTD16, KDM2A, KDR, KEAP1, KEL, KHDRBS1, KIAA0753, KIAA0930, KIAA1614, KIAA1671, KIAA1958, KIF13A, KIF13B, KIF1A, KIF1B, KIF1C, KIF3C, KIF5A, KIF5B, KIF5C, KLF13, KLF15, KLF4, KLF8, KLHL17, KLHL2, KLHL24, KLHL29, KMT2D, KPTN, KREMEN2, KSR2, L3MBTL1, LARP1B, LARP6, LARS1, LAS1L, LBH, LCLAT1, LDB3, LDLRAD3, LDLRAD4, LENG1, LEPR, LETMD1, LGALS3, LGI2, LGMN, LIAS, LIN7C, LIN9, LIX1, LMCD1, LMO2, LMO3, LMOD1, LNPK, LPIN2, LRATD2, LRCH4, LRP3, LRP5, LRRC1, LRRC39, LRRC4, LRRC4B, LRRC51, LRRC56, LRRC8B, LRRN2, LRRN3, LSM8, LTBP2, LUZP1, LY6G5C, LYRM1, LYRM9, LYSMD3, LZTS3, MACROD1, MAF1, MAFF, MAG, MAGT1, MAL, MAL2, MAN2B1, MANBAL, MAP2K4, MAP3K10, MAP3K13, MAP3K3, MAP4K4, MAPK13, MAPK7, MAPKBP1, MARCHF8, MARCKSL1, MARVELD1, MAST1, MAX, MAZ, MBD2, MBD3, MBOAT2, MBTPS1, MCAM, MCCC2, MCF2L2, MCHR2, MCM6, MCM7, MCPH1, MCTS1, MDGA1, MDK, MDM2, ME2, MECP2, MECR, MED10, MED12, MED13L, MED21, MED25, MED29, MEIS3, MEPCE, MESD, METTL1, METTL23, MFGE8, MGAT4A, MGAT5B, MICALL1, MID1IP1, MIER1, MIER2, MIGA1, MINDY1, MITF, MKRN2OS, MLF2, MLLT3, MLST8, MOB3C, MOG, MON1A, MOSMO, MPPED2, MPV17L2, MR1, MRAS, MRPL13, MRPL23, MRPL30, MRPS16, MRPS6, MRTFA, MSH2, MSRA, MSRB1, MSRB3, MT1F, MTA3, MTF1, MTG1, MTMR10, MTMR3, MTO1, MTR, MTSS2, MTUS2, MUC3A, MVP, MXI1, MXRA8, MYCBPAP, MYCN, MYO10, MYO1B, MYO5C, MYO7B, MYORG, MYOT, MYRIP, N4BP1, NAA35, NACC1, NACC2, NALCN, NAT10, NAT16, NCALD, NCDN, NCEH1, NCK2, NCOA1, NDE1, NDUFA10, NDUFA5, NDUFA6, NEBL, NEFH, NEK1, NEK3, NEK7, NEK8, NELFA, NEMP1, NEU3, NEURL4, NF2, NFATC2, NFATC4, NFIB, NFIC, NFKB1, NFKBIA, NFS1, NGB, NHLRC3, NHSL1, NHSL3, NIM1K, NINJ1, NIPA1, NIT1, NLRX1, NOD1, NOG, NOL3, NOS1, NOTCH2, NPM1, NPNT, NPR1, NPTX1, NPY1R, NQO1, NR6A1, NRBP2, NRIP2, NRN1, NRXN3, NSMCE1, NSMCE3, NSUN2, NTAN1, NTNG1, NUCB1, NUDT2, NUDT21, NUMBL, NUP133, NUP85, NWD1, NXF1, NYNRIN, OCIAD1, ODAD3, ODC1, ODR4, OGA, OPRD1, OPRK1, ORAI2, ORC3, ORC6, OSBPL11, OSGEP, OTOGL, OTUD7A, OVOL2, P2RX7, PAAF1, PADI2, PAF1, PAFAH1B3, PAK4, PALM3, PALMD, PAMR1, PANK2, PANK4, PAQR4, PARD3, PARD6A, PCDHB15, PCED1B, PCIF1, PCYOX1L, PDCD6, PDE10A, PDE2A, PDE4DIP, PDE6D, PDE7B, PDHX, PDIA3, PDPK1, PDS5B, PDYN, PDZD11, PDZD7, PDZRN3, PELI1, PELI2, PER1, PFKP, PGAP2, PGAP6, PHETA1, PHF12, PHF19, PHF2, PHF21A, PHF23, PHF7, PHLPP1, PHTF1, PHYHD1, PHYKPL, PIEZO2, PIF1, PIGF, PIGM, PIK3CD, PIK3IP1, PIK3R3, PIP5K1C, PIR, PISD, PITPNM1, PKD1L2, PKP1, PLA2G4C, PLAG1, PLAGL2, PLCXD3, PLD2, PLD5, PLEC, PLEKHA1, PLEKHA6, PLEKHB1, PLEKHM2, PLGRKT, PLIN4, PLK5, PLLP, PLPBP, PLS3, PLTP, PLXDC2, PLXNB1, PMPCA, PMS2, PNMA5, PNPLA4, PNPLA6, PNPT1, PNRC1, PODNL1, POGK, POLA1, POLD1, POLDIP3, POLL, POLN, POLR2F, POLR2G, POLR2H, POMP, POMT1, POU3F2, POU3F3, POU6F1, PPCS, PPDPF, PPEF1, PPFIBP2, PPIE, PPIH, PPM1B, PPM1D, PPM1G, PPP1CC, PPP1R16B, PPP1R1A, PPP1R2, PPP1R26, PPP2R2B, PPP2R5A, PPP4R1, PPP4R2, PPP4R3A, PPP6R1, PRDM16, PRDM4, PRDM8, PRDX6, PRELP, PREX1, PRICKLE2, PRKAG1, PRKCB, PRKX, PRMT8, PROB1, PRR13, PRR19, PRSS35, PRTG, PRTN3, PRUNE1, PSD2, PSD4, PSEN2, PTCD3, PTCH1, PTCHD1, PTGDS, PTK6, PTMS, PTP4A1, PTPN21, PTPN23, PTPN4, PTPRF, PTPRT, PTPRU, PTRHD1, PURG, PXMP4, PYCR2, PYCR3, PYROXD1, QDPR, QTMAN, RAB11FIP5, RAB24, RAB36, RAB3IL1, RAB5C, RAB6B, RAB9A, RABEPK, RABGAP1L, RABGGTA, RABIF, RABL3, RAD9A, RAF1, RANBP3, RANBP3L, RAP1GAP2, RAPGEF1, RAPGEF2, RAPGEF3, RAPGEF5, RARB, RARS2, RASA4, RASAL3, RASGEF1A, RASGEF1B, RASGRF1, RASSF3, RASSF8, RBL1, RBM17, RBM3, RBM38, RBM43, RBM45, RBP1, RBP4, RBPMS2, RCC1, RER1, RERE, RFLNB, RFTN2, RFX1, RFX2, RGS14, RGS19, RGS4, RHOQ, RIDA, RIIAD1, RIMS1, RIMS4, RIN2, RIPOR3, RMND5A, RNASE1, RND2, RNF130, RNF141, RNF144A, RNF181, RNF207, RNF220, RNF24, RNF41, RNF43, RNMT, ROBO2, ROBO3, RPH3A, RPL10, RPL15, RPL29, RPL41, RPLP0, RPN2, RPRM, RPS18, RPS2, RPS6KA1, RPS6KA5, RRAD, RRM1, RSPH14, RSPO3, RTN2, RUFY1, RUFY2, RUSF1, RXRA, S100A16, S100A4, S100B, SALL3, SAMD1, SAMD4A, SAMTOR, SAP30L, SAR1A, SARDH, SASH1, SBF1, SBSPON, SCFD2, SCG3, SCN7A, SCOC, SCRG1, SCRIB, SCUBE2, SCYL1, SDAD1, SDF2L1, SDSL, SEC11C, SEC22A, SEMA3A, SEMA3B, SEMA3F, SEMA3G, SEMA4A, SEMA7A, SEPHS1, SEPTIN3, SEPTIN4, SEPTIN8, SERPINE2, SESN1, SETD1A, SETD2, SFR1, SGCB, SGK1, SGK2, SH2D5, SH3PXD2B, SHANK3, SHC1, SHE, SIDT2, SIPA1, SIPA1L3, SIRPA, SIRT1, SIRT4, SKA2, SKI, SKIC8, SKP1, SLA, SLC13A3, SLC13A5, SLC16A14, SLC16A6, SLC16A8, SLC17A9, SLC1A6, SLC22A5, SLC25A18, SLC25A26, SLC25A37, SLC25A48, SLC29A1, SLC29A2, SLC30A3, SLC35H1, SLC38A12, SLC38A2, SLC39A11, SLC39A12, SLC39A8, SLC40A1, SLC41A1, SLC43A2, SLC43A3, SLC44A1, SLC44A3, SLC49A4, SLC4A11, SLC4A2, SLC5A3, SLC6A12, SLC6A17, SLC6A9, SLC8A1, SLC9A5, SLCO3A1, SLCO4A1, SLFN5, SLITRK3, SMAD4, SMC1A, SMIM10L2A, SMIM10L2B, SMIM3, SMIM30, SMOX, SMPD4, SMTN, SNAP23, SNN, SNPH, SNRPE, SNX27, SOAT1, SOCS4, SORT1, SOWAHA, SOX12, SOX13, SOX5, SP1, SP140L, SPACA6, SPAG16, SPAG5, SPAG9, SPATA13, SPCS1, SPDEF, SPECC1L, SPG21, SPHK2, SPN, SPON2, SPR, SPTBN5, SRD5A3, SRP9, SRRT, SRSF4, SSBP3, SSC5D, SSH1, SSR2, SSR4, SST, SSU72, SSX2IP, ST6GAL2, ST6GALNAC2, ST7, ST8SIA1, ST8SIA4, STAG1, STAG2, STARD10, STARD13, STARD7, STAU1, STK11IP, STK35, STK36, STX6, SUCLG2, SULF1, SUPT7L, SVEP1, SVIL, SVOP, SWAP70, SWI5, SYBU, SYDE1, SYNCRIP, SYNDIG1L, SYNJ2, SYT3, SYTL1, SYTL4, TAC1, TADA2B, TAF1, TAF1D, TAF4, TAF8, TAF9B, TAFA5, TAGLN, TAL1, TAMALIN, TANC2, TAPT1, TASP1, TBC1D1, TBC1D20, TBC1D24, TBC1D5, TBCA, TBL3, TBR1, TBX6, TCEAL1, TCEAL5, TCERG1, TCF7L1, TCHH, TCIM, TCN2, TCTN1, TCTN3, TDRD10, TDRKH, TEAD1, TEAD2, TECTA, TEF, TEKT2, TET1, TFAP2E, TFCP2, TFDP2, TGFB1, TGFB3, TGIF2, THAP11, THOC1, THOC6, THOC7, THPO, THSD4, TIAM2, TICAM1, TIFA, TIGD5, TIMELESS, TIMM22, TIMM8B, TIMP1, TLCD1, TLCD3B, TLE2, TLE4, TLN1, TM7SF2, TMA16, TMBIM1, TMC4, TMCC2, TMCO1, TMED4, TMEM101, TMEM107, TMEM108, TMEM116, TMEM119, TMEM125, TMEM127, TMEM144, TMEM14B, TMEM161B, TMEM184B, TMEM209, TMEM218, TMEM223, TMEM243, TMEM245, TMEM25, TMEM254, TMEM256, TMEM268, TMEM67, TMEM88, TMSB4X, TMUB2, TNFRSF18, TNFSF10, TNS1, TNS3, TOP1MT, TOX4, TPD52L1, TPM1, TRAF3, TRAF5, TRAFD1, TRAK2, TRAM1L1, TRANK1, TRAPPC6A, TRAPPC9, TRIM13, TRIM26, TRIM45, TRIM54, TRIM8, TRIO, TRIP10, TRPM2, TRPM6, TSNAXIP1, TSPAN15, TTBK1, TTC14, TTC28, TTC39A, TTC7B, TTC9B, TTF2, TTLL3, TUBA1A, TUBA8, TUBB2B, TUFM, TWNK, TXNDC17, TYMS, U2AF2, UACA, UBAP1, UBAP2, UBE2V2, UBL4A, UBL7, UBLCP1, UBTD2, UGGT2, UIMC1, ULK3, UNC13D, UNC5A, UNG, USF2, USP11, USP21, USP31, USP4, UTP25, VANGL2, VASH2, VASP, VAT1, VAV3, VCL, VEZF1, VEZT, VGF, VIPAS39, VMA21, VPS25, VPS26B, VPS54, VPS9D1, VWA3A, WBP1, WBP1L, WBP2, WBP2NL, WDHD1, WDR26, WDR62, WDR75, WDR76, WDR77, WDR86, WFS1, WIZ, WNT10B, WNT5A, WNT7A, WSCD1, WSCD2, WWC1, WWC3, XKR8, XPA, XPO4, XYLT2, YES1, YIF1A, YY1, ZBBX, ZBTB12, ZBTB14, ZBTB34, ZBTB37, ZBTB40, ZBTB44, ZBTB47, ZBTB7B, ZC3H18, ZC3H7B, ZCCHC12, ZCCHC14, ZCCHC17, ZCCHC3, ZCCHC9, ZDHHC1, ZDHHC12, ZDHHC22, ZDHHC23, ZFAT, ZFP57, ZFR, ZFX, ZHX1, ZHX3, ZKSCAN3, ZKSCAN5, ZMAT1, ZMYM3, ZMYND10, ZMYND12, ZMYND8, ZNF142, ZNF143, ZNF18, ZNF189, ZNF219, ZNF250, ZNF319, ZNF334, ZNF358, ZNF385A, ZNF385C, ZNF416, ZNF423, ZNF438, ZNF441, ZNF467, ZNF471, ZNF518A, ZNF547, ZNF582, ZNF585A, ZNF592, ZNF598, ZNF609, ZNF621, ZNF639, ZNF641, ZNF646, ZNF652, ZNF662, ZNF664, ZNF665, ZNF682, ZNF689, ZNF69, ZNF704, ZNF74, ZNF740, ZNF768, ZNF77, ZNF787, ZNF835, ZNF841, ZNF843, ZNF845, ZNF853, ZNF875, ZRANB2, ZRANB3, ZSCAN18

Column: 41398_2022_1806_MOESM2_ESM.xlsx-TableS8-Unnamed_1
Caption: results for the discovery (Fig. 2A) and replication cohorts are provided in Supplementary Tables **1**  Supplementary tables
Genes (1730): A2ML1, ABCA6, ABCA7, ABCB8, ABHD6, ABL2, ABLIM2, ABTB2, ACAD9, ACER3, ACIN1, ACO1, ACOX1, ACTG1, ACTL6B, ACTMAP, ACTN1, ACTR10, ADAM15, ADAM33, ADAMTS2, ADAMTS4, ADAMTSL3, ADCY4, ADCY5, ADCY9, ADCYAP1, ADCYAP1R1, ADGRE5, ADGRF5, ADIPOR2, ADORA1, ADRA1D, ADRA2A, ADTRP, AFF2, AGAP1, AGAP3, AGBL4, AGFG2, AGPAT1, AHCYL1, AHDC1, AHRR, AIFM3, AIG1, AJAP1, AK4, AKAP19, AKR1B1, ALDH1A1, ALDH5A1, ALG13, ALMS1, ALOX12B, ALOX15B, ALPK3, ALPL, ALS2CL, AMD1, AMER3, AMMECR1L, AMOT, AMPD2, AMPD3, AMT, AMZ2, ANGPT2, ANGPTL2, ANKRD30B, ANKRD40, ANLN, ANP32E, ANXA1, ANXA2, ANXA9, AP4B1, AP4E1, APBA1, APBB3, APLN, APRT, APTX, AQP6, ARAP1, ARAP3, ARG2, ARHGAP11A, ARHGAP17, ARHGAP21, ARHGAP31, ARHGAP35, ARHGAP42, ARHGAP45, ARHGEF10L, ARHGEF15, ARHGEF17, ARHGEF40, ARHGEF6, ARL4D, ARL6IP6, ARMC10, ARMCX5, ARMH3, ARMH4, ARRDC2, ARRDC3, ARRDC4, ARSG, ARSK, ASCL1, ASPHD2, ASS1, ATF1, ATF7IP2, ATG4B, ATG4D, ATN1, ATP1B3, ATP5MC2, ATP5PB, ATP8B2, ATPAF1, ATR, ATXN7L1, ATXN7L3, AVEN, AXIN1, AZIN2, B3GALT1, B3GALT5, B3GAT2, B3GLCT, B9D1, BAALC, BAIAP2L2, BBS4, BCKDHB, BCKDK, BCL2, BCL2L1, BCL7A, BCL7B, BMAL1, BMI1, BMP7, BMPR1A, BOLA3, BPGM, BRCA1, BRCC3, BRD9, BRK1, BRPF3, BRSK1, BRWD1, BSDC1, BTBD6, C11orf68, C11orf87, C15orf62, C17orf58, C17orf75, C19orf12, C1S, C1orf159, C1orf21, C1orf216, C1orf54, C20orf203, C2orf72, C2orf76, C3AR1, C3orf80, C4orf50, C5orf63, C6orf62, CAB39L, CACNA2D2, CACNB3, CACNG7, CADM3, CAMK2B, CAMK2G, CAMK4, CAMKK2, CAMSAP3, CAPN15, CAPN2, CAPZB, CARD11, CARD6, CARHSP1, CARMIL1, CARNS1, CASC3, CASKIN1, CASP10, CASP9, CASZ1, CBFA2T3, CBR1, CBX5, CC2D1B, CCDC102A, CCDC120, CCDC138, CCDC14, CCDC149, CCDC191, CCDC3, CCDC40, CCDC6, CCDC69, CCDC74A, CCDC80, CCDC85C, CCDC97, CCKBR, CCL2, CCNF, CCP110, CCS, CD101, CD38, CD81, CD82, CDC16, CDC25B, CDC42EP3, CDCA8, CDH7, CDHR5, CDK18, CDK2AP1, CDK5, CDK8, CDKN2C, CDR2L, CDS2, CDYL2, CEBPZOS, CELSR2, CELSR3, CEMIP2, CENPE, CENPO, CEP19, CEP250, CEP290, CEP68, CEP83, CES2, CES4A, CETN3, CFAP221, CFAP263, CFAP52, CFAP69, CHCHD2, CHCHD4, CHCHD5, CHCHD7, CHD3, CHD9, CHGA, CHIC2, CHID1, CHLSN, CHML, CHN2, CHP1, CHPF2, CHRAC1, CHST1, CHST11, CHST6, CIC, CINP, CIP2A, CIPC, CISD1, CIZ1, CKAP2, CLASP1, CLASRP, CLCN6, CLCN7, CLIP1, CLIP2, CLMN, CLSTN2, CLTB, CMTM3, CMTM4, CMTM5, CNKSR3, CNNM1, CNNM2, CNST, COA3, COA4, COBL, COL11A1, COL18A1, COL21A1, COL27A1, COL4A1, COL4A3, COL4A4, COL5A3, COL6A1, COL7A1, COL9A3, COLGALT1, COPZ1, CORO1C, COX15, COX18, CP, CPEB3, CPM, CPQ, CPSF3, CPT2, CRB2, CREB3L1, CREBBP, CREBL2, CRELD2, CROCC, CROT, CRTAP, CRY2, CRYBG3, CSAD, CSF1, CSK, CSKMT, CSRNP1, CSRP1, CTCF, CTF1, CTIF, CTPS2, CUL7, CXCL12, CXCR4, CXXC1, CYB5R1, CYB5R4, CYBC1, CYLD, CYP11A1, CYP27A1, DAB2IP, DAXX, DBI, DBN1, DBNDD2, DCAF1, DCAF16, DDB1, DDIT4, DDIT4L, DDOST, DDX20, DDX23, DDX39A, DDX60, DECR1, DEGS2, DEK, DENND11, DENND4B, DENND5B, DGKG, DHDDS, DHRS7B, DHX57, DHX58, DIAPH1, DIP2A, DIRAS1, DLC1, DLG2, DMAC1, DMGDH, DMKN, DNAAF11, DNAAF5, DNAH5, DNAH7, DNAJB11, DNAJC10, DNAJC12, DNAJC18, DNAJC19, DNAJC5G, DNMT1, DOCK1, DOCK5, DOK3, DOK4, DPH2, DPH6, DRC3, DRD1, DTX1, DTX3, DUS2, DUSP1, DUSP16, DUSP19, DVL2, DYNC1LI2, DYNC2LI1, E2F4, EBF4, ECI2, EEF1A1, EEF1B2, EEF2K, EFR3B, EGFR, EGLN1, EHHADH, EHMT1, EID2B, EIF3F, EIF3M, EIF4E1B, ELK1, ELP2, EMC3, EMCN, EMD, EML6, EMP3, EMX1, EMX2, ENO3, ENOSF1, ENTREP2, ENTREP3, EP300, EPAS1, EPB41L1, EPC2, EPHA4, EPHA7, EPHX2, EPN1, ERBIN, ERFE, ERMARD, ETFDH, ETV4, EXD2, EXOC3L1, EXOSC1, EYA2, EZR, F10, F3, FABP5, FADS1, FADS2, FADS3, FAH, FAM107A, FAM107B, FAM117B, FAM131B, FAM13B, FAM171A1, FAM171A2, FAM181B, FAM193A, FAM241A, FAM3A, FAM53C, FANCC, FANCE, FANK1, FAXDC2, FBL, FBLN2, FBN3, FBRSL1, FBXL18, FBXO2, FBXO31, FBXO32, FBXO41, FBXO42, FCHO1, FCHSD2, FFAR4, FGD1, FHAD1, FHIP1B, FIZ1, FKBP5, FKBPL, FKTN, FLAD1, FLII, FLNA, FMNL2, FNDC4, FNDC5, FNIP2, FOLH1, FOXJ1, FOXN3, FOXO4, FRAT1, FRAT2, FREM3, FRMPD2, FSD1L, FTL, FURIN, FUT9, FXYD1, FZD7, FZD8, FZD9, G0S2, G3BP1, GAB1, GABRB3, GADD45A, GALNT11, GALNT6, GALNTL6, GALR1, GAREM2, GARIN5A, GAS1, GAS2L1, GATAD1, GBP2, GCA, GCDH, GCKR, GCNT4, GDF11, GEM, GEMIN8, GFOD1, GFOD2, GGA2, GIGYF2, GINS2, GIPR, GIT1, GJA1, GJC1, GLB1L, GLB1L3, GLI1, GLI2, GLIPR2, GLOD4, GLUL, GNE, GNG11, GNG4, GOLM1, GOLM2, GOLPH3, GPALPP1, GPAT4, GPC4, GPCPD1, GPER1, GPHN, GPR108, GPR137B, GPR143, GPRASP1, GPSM1, GPX3, GRAMD1B, GRAMD1C, GRHL1, GRIP1, GRIPAP1, GRK6, GRM1, GRM4, GSAP, GSPT1, GSS, GSTA4, GSTK1, GTF2H3, H1-0, H2AZ2, H3-3B, HADHA, HARS2, HBA2, HBP1, HCFC1, HCN2, HDAC11, HDAC4, HDAC9, HDGF, HEBP2, HECA, HEMK1, HES4, HEXD, HEXIM1, HFE, HIF3A, HIGD1B, HIPK1, HIPK2, HIVEP3, HLA-B, HLF, HMBOX1, HMCN2, HMG20B, HMGB2, HMGB3, HMGCL, HMGN1, HMGN2, HNRNPA1, HNRNPAB, HOMER3, HOOK2, HOPX, HP1BP3, HR, HRC, HS3ST1, HS6ST1, HSD11B2, HSD17B12, HSD17B8, HSDL2, HSP90B1, HSPA2, HSPB3, HSPG2, HTR1E, HYI, IAH1, IDH2, IFFO2, IFI44, IFT140, IFT27, IFT52, IGFBP7, IGIP, IGSF3, IKBIP, IL17RB, IL17RD, IL1R1, IL33, IL36R, IMMP2L, IMPDH1, INF2, ING1, ING5, INKA2, INO80E, INPP4B, INPP5E, INPP5J, INPPL1, INSYN2A, INTS13, INTS7, IP6K1, IP6K2, IP6K3, IQCC, IQGAP3, IQSEC2, IRAK1, IRAK2, IRF2BP1, IRS1, IRS2, ISLR, ISLR2, ISYNA1, ITGA1, ITGA10, ITGA11, ITGA8, ITGB5, ITGB8, ITPK1, ITPKA, ITPKB, ITPRID2, ITPRIP, IVD, IVNS1ABP, IZUMO4, JADE2, JADE3, JAG1, JAKMIP2, JPH3, JUND, KANK2, KANSL1, KAT6B, KAT8, KBTBD3, KCNA3, KCNC1, KCNC4, KCND3, KCNF1, KCNH2, KCNH5, KCNJ10, KCNJ16, KCNJ3, KCNJ6, KCNJ9, KCNK12, KCNK9, KCNN1, KCNN3, KCTD16, KDM2A, KDR, KEAP1, KEL, KHDRBS1, KIAA0753, KIAA0930, KIAA1614, KIAA1671, KIAA1958, KIF13A, KIF13B, KIF1A, KIF1B, KIF1C, KIF3C, KIF5A, KIF5B, KIF5C, KLF13, KLF15, KLF4, KLF8, KLHL17, KLHL2, KLHL24, KLHL29, KMT2D, KPTN, KREMEN2, KSR2, L3MBTL1, LARP1B, LARP6, LARS1, LAS1L, LBH, LCLAT1, LDB3, LDLRAD3, LDLRAD4, LENG1, LEPR, LETMD1, LGALS3, LGI2, LGMN, LIAS, LIN7C, LIN9, LIX1, LMCD1, LMO2, LMO3, LMOD1, LNPK, LPIN2, LRATD2, LRCH4, LRP3, LRP5, LRRC1, LRRC39, LRRC4, LRRC4B, LRRC56, LRRC8B, LRRN2, LRRN3, LRTOMT, LSM8, LTBP2, LUZP1, LY6G5C, LYRM1, LYRM9, LYSMD3, MACROD1, MAF1, MAFF, MAG, MAGT1, MAL, MAL2, MAN2B1, MANBAL, MAP2K4, MAP3K10, MAP3K13, MAP3K3, MAP4K4, MAPK13, MAPK7, MAPKBP1, MARCKSL1, MARVELD1, MAST1, MAX, MAZ, MBD2, MBD3, MBOAT2, MBTPS1, MCAM, MCCC2, MCF2L2, MCHR2, MCM6, MCM7, MCPH1, MCTS1, MDGA1, MDK, MDM2, ME2, MECP2, MECR, MED10, MED12, MED13L, MED21, MED25, MED29, MEIS3, MEPCE, MESD, METTL1, METTL23, MFGE8, MGAT4A, MGAT5B, MICALL1, MID1IP1, MIER1, MIER2, MIGA1, MINDY1, MITF, MKRN2OS, MLF2, MLLT3, MLST8, MOB3C, MOG, MON1A, MOSMO, MPPED2, MPV17L2, MR1, MRAS, MRPL13, MRPL23, MRPL30, MRPS16, MRPS6, MRTFA, MSH2, MSRA, MSRB1, MSRB3, MT1F, MTA3, MTF1, MTG1, MTMR10, MTMR3, MTO1, MTR, MTSS2, MTUS2, MUC3A, MVP, MXI1, MXRA8, MYCBPAP, MYCN, MYO10, MYO1B, MYO5C, MYO7B, MYORG, MYOT, MYRIP, N4BP1, NAA35, NACC1, NACC2, NALCN, NAT10, NAT16, NCALD, NCDN, NCEH1, NCK2, NCOA1, NDE1, NDUFA10, NDUFA5, NDUFA6, NEBL, NEFH, NEK1, NEK3, NEK7, NEK8, NELFA, NEMP1, NEU3, NEURL4, NF2, NFATC2, NFATC4, NFIB, NFIC, NFKB1, NFKBIA, NFS1, NGB, NHLRC3, NHSL1, NHSL3, NIM1K, NINJ1, NIPA1, NIT1, NLRX1, NOD1, NOG, NOL3, NOS1, NOTCH2, NPM1, NPNT, NPR1, NPTX1, NPY1R, NQO1, NR6A1, NRBP2, NRIP2, NRN1, NRXN3, NSMCE1, NSMCE3, NSUN2, NTAN1, NTNG1, NUCB1, NUDT2, NUDT21, NUMBL, NUP133, NUP85, NWD1, NXF1, NYNRIN, OCIAD1, ODAD3, ODC1, ODR4, OGA, OPRD1, OPRK1, ORAI2, ORC3, ORC6, OSBPL11, OSGEP, OTOGL, OTUD7A, OVOL2, P2RX7, PAAF1, PADI2, PAF1, PAFAH1B3, PAK4, PALM3, PALMD, PAMR1, PANK2, PANK4, PAQR4, PARD3, PARD6A, PCDHB15, PCED1B, PCIF1, PCYOX1L, PDCD6, PDE10A, PDE2A, PDE4DIP, PDE6D, PDE7B, PDHX, PDIA3, PDPK1, PDS5B, PDYN, PDZD11, PDZD7, PDZRN3, PELI1, PELI2, PER1, PFKP, PGAP2, PGAP6, PHETA1, PHF12, PHF19, PHF2, PHF21A, PHF23, PHF7, PHLPP1, PHTF1, PHYHD1, PHYKPL, PIEZO2, PIF1, PIGF, PIGM, PIK3CD, PIK3IP1, PIK3R3, PIP5K1C, PIR, PISD, PITPNM1, PKD1L2, PKP1, PLA2G4C, PLAG1, PLAGL2, PLCXD3, PLD2, PLD5, PLEC, PLEKHA1, PLEKHA6, PLEKHB1, PLEKHM2, PLGRKT, PLIN4, PLK5, PLLP, PLPBP, PLS3, PLTP, PLXDC2, PLXNB1, PMPCA, PMS2, PNMA5, PNPLA4, PNPLA6, PNPT1, PNRC1, PODNL1, POGK, POLA1, POLD1, POLDIP3, POLL, POLN, POLR2F, POLR2G, POLR2H, POMP, POMT1, POU3F2, POU3F3, POU6F1, PPCS, PPDPF, PPEF1, PPFIBP2, PPIE, PPIH, PPM1B, PPM1D, PPM1G, PPP1CC, PPP1R16B, PPP1R1A, PPP1R2, PPP1R26, PPP2R2B, PPP2R5A, PPP4R1, PPP4R2, PPP4R3A, PPP6R1, PRDM16, PRDM4, PRDM8, PRDX6, PRELP, PREX1, PRICKLE2, PRKAG1, PRKCB, PRKX, PRMT8, PROB1, PRR13, PRR19, PRSS35, PRTG, PRTN3, PRUNE1, PSD2, PSD4, PSEN2, PTCD3, PTCH1, PTCHD1, PTGDS, PTK6, PTMS, PTP4A1, PTPN21, PTPN23, PTPN4, PTPRF, PTPRT, PTPRU, PTRHD1, PURG, PXMP4, PYCR2, PYCR3, PYROXD1, QDPR, QTMAN, RAB11FIP5, RAB24, RAB36, RAB3IL1, RAB5C, RAB6B, RAB9A, RABEPK, RABGAP1L, RABGGTA, RABIF, RABL3, RAD9A, RAF1, RANBP3, RANBP3L, RAP1GAP2, RAPGEF1, RAPGEF2, RAPGEF3, RAPGEF5, RARB, RARS2, RASA4, RASAL3, RASGEF1A, RASGEF1B, RASGRF1, RASSF3, RASSF8, RBL1, RBM17, RBM3, RBM38, RBM43, RBM45, RBP1, RBP4, RBPMS2, RCC1, RER1, RERE, RFLNB, RFTN2, RFX1, RFX2, RGS14, RGS19, RGS4, RHOQ, RIDA, RIIAD1, RIMS1, RIMS4, RIN2, RIPOR3, RMND5A, RNASE1, RND2, RNF130, RNF141, RNF144A, RNF181, RNF207, RNF220, RNF24, RNF41, RNF43, RNMT, ROBO2, ROBO3, RPH3A, RPL10, RPL15, RPL29, RPL41, RPLP0, RPN2, RPRM, RPS18, RPS2, RPS6KA1, RPS6KA5, RRAD, RRM1, RSPH14, RSPO3, RTN2, RUFY1, RUFY2, RUSF1, RXRA, S100A16, S100A4, S100B, SALL3, SAMD1, SAMD4A, SAMTOR, SAP30L, SAR1A, SARDH, SASH1, SBF1, SBSPON, SCFD2, SCG3, SCN7A, SCO2, SCOC, SCRG1, SCRIB, SCUBE2, SCYL1, SDAD1, SDF2L1, SDSL, SEC11C, SEC22A, SEMA3A, SEMA3B, SEMA3F, SEMA3G, SEMA4A, SEMA7A, SEPHS1, SERPINE2, SESN1, SETD1A, SETD2, SFR1, SGCB, SGK1, SGK2, SH2D5, SH3PXD2B, SHANK3, SHC1, SHE, SIDT2, SIPA1, SIPA1L3, SIRPA, SIRT1, SIRT4, SKA2, SKI, SKIC8, SKP1, SLA, SLC13A3, SLC13A5, SLC16A14, SLC16A6, SLC16A8, SLC17A9, SLC1A6, SLC22A5, SLC25A18, SLC25A26, SLC25A37, SLC25A48, SLC29A1, SLC29A2, SLC30A3, SLC35H1, SLC38A12, SLC38A2, SLC39A11, SLC39A12, SLC39A8, SLC40A1, SLC41A1, SLC43A2, SLC43A3, SLC44A1, SLC44A3, SLC49A4, SLC4A11, SLC4A2, SLC5A3, SLC6A12, SLC6A17, SLC6A9, SLC8A1, SLC9A5, SLCO3A1, SLCO4A1, SLFN5, SLITRK3, SMAD4, SMC1A, SMIM10L2A, SMIM10L2B, SMIM3, SMIM30, SMOX, SMPD4, SMTN, SNAP23, SNN, SNPH, SNRPE, SNX27, SOAT1, SOCS4, SORT1, SOWAHA, SOX12, SOX13, SOX5, SP1, SP140L, SPACA6, SPAG16, SPAG5, SPAG9, SPATA13, SPCS1, SPDEF, SPECC1L, SPG21, SPHK2, SPN, SPON2, SPR, SPTBN5, SRD5A3, SRP9, SRRT, SRSF4, SSBP3, SSC5D, SSH1, SSR2, SSR4, SST, SSU72, SSX2IP, ST6GAL2, ST6GALNAC2, ST7, ST8SIA1, ST8SIA4, STAG1, STAG2, STARD10, STARD13, STARD7, STAU1, STK11IP, STK35, STK36, STX6, SUCLG2, SULF1, SUPT7L, SVEP1, SVIL, SVOP, SWAP70, SWI5, SYBU, SYDE1, SYNCRIP, SYNDIG1L, SYNJ2, SYT3, SYTL1, SYTL4, TAC1, TADA2B, TAF1, TAF1D, TAF4, TAF8, TAF9B, TAFA5, TAGLN, TAL1, TAMALIN, TANC2, TAPT1, TASP1, TBC1D1, TBC1D20, TBC1D24, TBC1D5, TBCA, TBL3, TBR1, TBX6, TCEAL1, TCEAL5, TCERG1, TCF7L1, TCHH, TCIM, TCN2, TCTN1, TCTN3, TDRD10, TDRKH, TEAD1, TEAD2, TECTA, TEF, TEKT2, TET1, TFAP2E, TFCP2, TFDP2, TGFB1, TGFB3, TGIF2, THAP11, THOC1, THOC6, THOC7, THPO, THSD4, TIAM2, TICAM1, TIFA, TIGD5, TIMELESS, TIMM22, TIMM8B, TIMP1, TLCD1, TLCD3B, TLE2, TLE4, TLN1, TM7SF2, TMA16, TMBIM1, TMC4, TMCC2, TMCO1, TMED4, TMEM101, TMEM107, TMEM108, TMEM116, TMEM119, TMEM125, TMEM127, TMEM144, TMEM14B, TMEM161B, TMEM184B, TMEM209, TMEM218, TMEM223, TMEM243, TMEM245, TMEM25, TMEM254, TMEM256, TMEM268, TMEM67, TMEM88, TMSB4X, TMUB2, TNFRSF18, TNFSF10, TNS1, TNS3, TOP1MT, TOX4, TPD52L1, TPM1, TRAF3, TRAF5, TRAFD1, TRAK2, TRAM1L1, TRANK1, TRAPPC6A, TRAPPC9, TRIM13, TRIM26, TRIM45, TRIM54, TRIM8, TRIO, TRIP10, TRPM2, TRPM6, TSNAXIP1, TSPAN15, TTBK1, TTC14, TTC28, TTC39A, TTC7B, TTC9B, TTF2, TTLL3, TUBA1A, TUBA8, TUBB2B, TUFM, TXNDC17, TYMS, U2AF2, UACA, UBAP1, UBAP2, UBE2V2, UBL4A, UBL7, UBLCP1, UBTD2, UGGT2, UIMC1, ULK3, UNC13D, UNC5A, UNG, USF2, USP11, USP21, USP31, USP4, UTP25, VANGL2, VASH2, VASP, VAT1, VAV3, VCL, VEZF1, VEZT, VGF, VIPAS39, VMA21, VPS25, VPS26B, VPS54, VPS9D1, VWA3A, WBP1, WBP1L, WBP2, WBP2NL, WDHD1, WDR26, WDR62, WDR75, WDR76, WDR77, WDR86, WFS1, WIZ, WNT10B, WNT5A, WNT7A, WSCD1, WSCD2, WWC1, WWC3, XKR8, XPA, XPO4, XYLT2, YES1, YIF1A, YY1, ZBBX, ZBTB12, ZBTB14, ZBTB34, ZBTB37, ZBTB40, ZBTB44, ZBTB47, ZBTB7B, ZC3H18, ZC3H7B, ZCCHC12, ZCCHC14, ZCCHC17, ZCCHC3, ZCCHC9, ZDHHC1, ZDHHC12, ZDHHC22, ZDHHC23, ZFAT, ZFP57, ZFR, ZFX, ZHX1, ZHX3, ZKSCAN3, ZKSCAN5, ZMAT1, ZMYM3, ZMYND10, ZMYND12, ZMYND8, ZNF142, ZNF143, ZNF18, ZNF189, ZNF219, ZNF250, ZNF319, ZNF334, ZNF358, ZNF385A, ZNF385C, ZNF416, ZNF423, ZNF438, ZNF441, ZNF467, ZNF471, ZNF518A, ZNF547, ZNF582, ZNF585A, ZNF592, ZNF598, ZNF609, ZNF621, ZNF639, ZNF641, ZNF646, ZNF652, ZNF662, ZNF664, ZNF665, ZNF682, ZNF689, ZNF69, ZNF704, ZNF74, ZNF740, ZNF768, ZNF77, ZNF787, ZNF835, ZNF841, ZNF843, ZNF845, ZNF853, ZNF875, ZRANB2, ZRANB3, ZSCAN18

Column: 41398_2022_1806_MOESM2_ESM.xlsx-TableS9-Unnamed_2
Caption: results for the discovery (Fig. 2A) and replication cohorts are provided in Supplementary Tables **1**  Supplementary tables
Genes (222): ADAMTS2, ADCYAP1, ADCYAP1R1, AFF2, AKAP19, AMD1, AMMECR1L, AMOT, ANKRD40, AP4E1, ARHGAP17, ARHGAP31, ARRDC3, ARRDC4, B3GALT1, BCL7A, BMPR1A, BRCA1, BRWD1, BSDC1, C11orf87, C1orf21, CAMK2G, CAMK4, CAMKK2, CBX5, CC2D1B, CELSR3, CEMIP2, CHIC2, CHST11, CLMN, CLSTN2, CNNM2, COL11A1, COL21A1, COL27A1, COL4A1, COL4A3, COL4A4, COL5A3, COL7A1, CPEB3, CPM, CYB5R4, DAB2IP, DENND5B, DIAPH1, DIRAS1, DLG2, DNAJB11, DYNC1LI2, EML6, EP300, EPB41L1, ETV4, FAM131B, FAM13B, FAM241A, FAM53C, FBXL18, FBXO42, FCHO1, FNDC5, FOXN3, FRAT2, G3BP1, GAB1, GLB1L, GOLM1, GPCPD1, GRAMD1B, GRIP1, GRM4, GSTA4, H3-3B, HBP1, HDAC4, HDGF, HIF3A, HLF, HMGN2, IFFO2, IL17RD, IMPDH1, IRS1, ISLR2, ITGA11, KCNJ6, KCNN3, KDM2A, KIAA1958, KIF5A, KIF5B, KLF4, LDLRAD3, LDLRAD4, LRATD2, MAP3K3, MAP4K4, MAPKBP1, MAZ, MECP2, MEPCE, MITF, MOG, MTF1, MTMR10, MTSS2, MXI1, MYCN, NACC2, NCALD, NEBL, NFATC2, NFATC4, NFIB, NFIC, NLRX1, NOTCH2, NTNG1, ORAI2, PDE7B, PDHX, PER1, PGAP2, PHF21A, PIK3IP1, PIK3R3, PLAG1, PLEKHA1, PLK5, PLXDC2, PPM1D, PPM1G, PRELP, PRICKLE2, PSD2, PTCH1, PTP4A1, PTPN4, PXMP4, QTMAN, RAB6B, RARB, RERE, RFLNB, RMND5A, RNF141, RNF24, RPH3A, SALL3, SAMD4A, SAP30L, SCN7A, SEPHS1, SESN1, SGCB, SGK1, SH3PXD2B, SIDT2, SIRT1, SKI, SLC16A14, SLC30A3, SLC43A2, SLC6A17, SLC8A1, SLITRK3, SOX12, SOX5, SP1, STAG2, STK35, SVEP1, SVIL, SYNCRIP, TADA2B, TAF4, TCF7L1, TEAD1, TET1, TGIF2, THOC1, THPO, TIGD5, TIMM8B, TLCD3B, TMEM127, TMUB2, TPM1, TRAF3, TRAF5, TRAFD1, TRAK2, TTC14, TUBB2B, UACA, UBTD2, USP31, VASH2, VCL, VIPAS39, VPS25, WBP1L, WDR26, WNT10B, WSCD2, XPO4, YY1, ZBTB34, ZBTB37, ZBTB40, ZBTB47, ZCCHC17, ZFX, ZHX3, ZKSCAN3, ZNF609, ZNF641, ZNF652, ZNF704

Column: 41398_2022_1806_MOESM2_ESM.xlsx-TableS12-Unnamed_1
Caption: results for the discovery (Fig. 2A) and replication cohorts are provided in Supplementary Tables **1**  Supplementary tables
Genes (59): ABR, ACTN2, AK1, AKAP5, ANKRD29, ATL3, ATP1B1, ATP2B2, ATP6V1A, BSN, CDC42, CMPK1, DIRAS1, DKK3, DPYSL3, EIF4A2, ERLIN2, GMPR, GNA13, GRIN2B, GRM3, GSK3B, HDGF, HEPACAM, HIP1, HNRNPF, HNRNPR, HOMER1, INA, KIAA1549L, LGI3, MAP2K6, MAPK1, MAPK3, MAPRE1, MAPT, MECP2, NECTIN1, NRAS, PALM, PDHX, PEA15, PGM3, PLXNA1, PRKAB2, PURA, RAP1A, RDX, RPH3A, SCAI, SH3GLB2, SLC25A22, SLC2A3, SLC30A3, SV2A, SYT7, TLN2, TMEM65, UQCRFS1
